Paper: PMC5896562 (part 45 of 67)
Gene lists read by software from the paper's tables and supplementary files (Rummagene). Names were converted to human gene symbols, whatever the organism studied; row order is not kept.

Column: NIHMS882515-supplement-Supp_Table_4.xlsx-GSEA_Genesets_Analyzed-MRPL40
Caption: to annotate differentially enriched biological pathways (Fig. 2b, c, Extended Data Fig. 4, and **Supplementary Table 4a–f**)
Genes (657): A2M, AARS1, ABHD14A, ACACA, ACIN1, ACOX1, ACSBG1, ACVR1B, ACVR2A, ADAM23, ADAMTS1, ADAMTS15, ADAMTS9, ADISSP, ADRA1A, AGO2, AGO4, AGRN, AHCYL2, AHR, AIF1L, AKAP12, AKAP13, AKAP9, AKR1B1, AKT3, ALAS1, ALG13, ANG, ANGPT1, ANKRD17, ANLN, ANXA6, AP1B1, APLN, APLP1, APOL6, ARF1, ARHGAP12, ARHGAP15, ARHGAP17, ARHGAP26, ARHGAP42, ARHGEF6, ARID4A, ARL4A, ARPC2, ART3, ASF1A, ASPA, ASRGL1, ASS1, ATIC, ATP11C, ATP1B1, ATP1B3, ATP2B1, ATP2C1, ATP6V0B, ATP6V0E2, ATP6V1D, ATP7B, ATP9A, B3GALNT1, B3GNT5, B9D1, BAP1, BARD1, BAX, BCL2, BCR, BEND3, BFSP1, BMP1, BRAF, BRF1, BRSK1, BST2, BTN3A3, C1QBP, C1QTNF1, C2orf76, C5, CA12, CALM3, CALU, CAMSAP1, CANX, CAPN5, CAPZA1, CARNMT1, CASK, CASP4, CASP8AP2, CASTOR1, CBFB, CCP110, CD151, CD200, CD276, CD46, CD47, CD9, CDC20, CDC23, CDC6, CDCA7, CDCA8, CDH11, CDK1, CDK2AP1, CDK7, CDKL1, CDKL5, CDKN2B, CDKN2C, CENPE, CENPU, CENPV, CEP120, CEP55, CEP70, CFDP1, CGN, CHAC1, CHI3L2, CHST15, CHUK, CIMIP2C, CIRSR, CKAP2, CKB, CLCN5, CLIC4, CLK4, CMAS, CNOT6, CNOT7, CNP, COA4, COG2, COL18A1, COMMD3, COMMD4, COPS5, COTL1, COX8A, CPSF1, CRABP2, CRBN, CSGALNACT2, CSRP2, CST3, CTBP2, CTC1, CTDP1, CTPS1, CTSB, CUL4B, CXADR, CYB5A, CYCS, CYLD, D2HGDH, DACH1, DAP, DBT, DCAF6, DCPH1, DCT, DCXR, DDIAS, DDX1, DDX11, DESI2, DEXI, DFFB, DGAT1, DLG4, DLGAP5, DLST, DMPK, DNAJB11, DNAJC3, DOP1A, DRAP1, DSG2, DTX2, DUSP10, DUSP5, DYRK2, E2F7, EDA2R, EDARADD, EDF1, EGR2, EHD1, EIF1AX, EIF2B1, EIF3I, EMC8, EMP1, ENO1, ERBB2, ERCC2, ERCC5, ERG28, ERGIC1, ERP44, ESRRA, ETFB, ETNK1, EVI5, EVPL, EXD2, EXOSC2, FA2H, FAM117A, FAM174B, FAM184A, FASTK, FBLIM1, FBXL2, FDFT1, FECH, FEN1, FERMT2, FGFR2, FLNA, FLVCR2, FMR1, FOXM1, FOXO3, FST, FUCA1, FUT8, FYN, G2E3, GABARAPL2, GALK1, GALNS, GALNT4, GAS1, GAS7, GATM, GDF11, GET3, GINS2, GINS3, GLUL, GORASP1, GPR160, GPR180, GPSM3, GPT2, GPX1, GPX7, GRIPAP1, GRK5, GSN, GSTP1, GSTT1, GTSE1, H2AZ1, H3-3B, HAS2, HAUS1, HAUS5, HAUS6, HDAC9, HDHD3, HDLBP, HEBP1, HEXIM1, HFE, HLA-DPB1, HMG20B, HMGA1, HMGB1, HNMT, HNRNPDL, HNRNPL, HNRNPU, HPS4, HS2ST1, HSP90AA1, HSPA8, HTRA1, HTRA2, ICA1, IFI6, IFIT2, IFITM3, IGSF8, IKBKB, IKBKE, IL7R, ILF2, IMPA2, INHA, IP6K1, IPO9, IQCE, ISG20L2, ITGA5, ITGB1, ITGB3BP, ITGBL1, JPT1, JUNB, KAT7, KBTBD6, KCNJ10, KCNJ3, KCNN2, KIN, LACTB, LAS1L, LDLR, LDLRAD4, LDLRAP1, LEPROT, LGALS3, LIF, LMAN1, LMNA, LOC391322, LPIN2, LRIG1, LRP12, LRRC8C, LRRCC1, LYPLA2, M6PR, MAFF, MAGED1, MAP4K5, MAPKAPK2, MARCKS, MARK2, MCM2, MCM4, MCOLN3, MDH2, ME2, MED13L, MED31, MED7, MEIS2, MFHAS1, MFN2, MGLL, MGST2, MIEN1, MLLT11, MNMIP1, MPZL2, MRPL12, MRTFB, MTHFD2, MTIF2, MTMR6, MX1, MYH10, MYL6, MYLK, MYOM1, N4BP2L1, NAA15, NACA, NACC2, NAE1, NAMPT, NBN, NCK1, NCKAP1, NCOA3, NCOA4, NDC1, NDUFS2, NDUFV1, NECTIN1, NEDD9, NELFE, NFATC2IP, NFATC3, NFIB, NOP16, NR1D2, NR3C1, NR4A1, NR4A3, NRP1, NSA2, NUAK1, NUDT9, NUMA1, NUP153, NUP160, NUP93, NUSAP1, OBSL1, OIP5, OS9, OSTF1, OXCT1, P4HA1, P4HB, PABPN1, PARP1, PAWR, PAX6, PCBP4, PCDH7, PCGF6, PCNX1, PDAP1, PDCD6, PDCD7, PDE3A, PDK4, PDLIM2, PDS5B, PEBP1, PEF1, PELI1, PES1, PET117, PEX13, PEX14, PFN1, PGGHG, PGK1, PHLDB1, PIGM, PIK3CB, PIK3IP1, PIK3R4, PILRB, PIP5K1C, PLAAT4, PLCD1, PLK4, PLPP3, PMAIP1, PNN, PNPO, PODXL, POLA2, POLR2A, PPAN, PPFIA1, PPIF, PPP1R14B, PPP2R1A, PPP3R1, PPTC7, PRC1, PRKACB, PRKCA, PRPF38A, PSD3, PSMA3, PSMB8, PTDSS1, PTMA, PTPN2, PTPRF, PTPRK, PWWP2A, PXMP2, RAB21, RAB2A, RAB31, RAB3B, RAB3IL1, RAB5B, RAB6C, RAD17, RAD21, RAD54B, RALB, RALY, RBFOX2, RCBTB2, RELA, RERG, RFC4, RGMB, RHOC, RNF14, RNF182, RNF19B, RNF213, RNF6, RO60, ROBO2, RPL10A, RPL22, RPL24, RPL36, RPL7A, RPS19, RPS27, RPS6KA5, RRAS, RRP8, RTRAF, S100A10, SAT1, SC5D, SCD, SCRN1, SCUBE2, SDCBP, SEMA5A, SEPHS2, SERPINA3, SF1, SF3A1, SH3BP4, SHC1, SHC4, SHISA5, SHOC2, SIDT2, SLC16A6, SLC22A15, SLC25A15, SLC25A19, SLC25A36, SLC25A4, SLC2A10, SLC35B4, SLC39A14, SLC47A1, SLC67A2, SLC7A1, SMAD3, SMAD7, SMARCA5, SMARCD2, SMC3, SMG5, SMG6, SMIM29, SMOX, SNF8, SNRNP27, SNRPA, SOD3, SOX8, SPOCK1, SPTBN1, SRCAP, SRD5A3, SRGAP2, SRI, SRPX, SSBP2, SSR2, SSU72, ST3GAL1, ST3GAL5, STAU1, STEAP1, SUB1, SUMF2, SUPT16H, SYNGR1, SYNM, TAF1, TAF2, TAF4B, TAF7, TAGLN2, TANC2, TARDBP, TBK1, TBL3, TCAF1, TCFL5, TCTA, TEAD4, TEP1, TERF2IP, TGFB2, TGIF1, THAP12, THBS4, TIAM1, TIMM13, TLE3, TLE4, TLN2, TMED10, TMEM115, TMEM127, TMEM144, TMEM87A, TMEM94, TMTC2, TMX4, TNS3, TOMM40, TOP2A, TOP2B, TPD52, TPM2, TPM3, TRAF6, TRAFD1, TRAM1, TRIO, TRIP13, TRNT1, TRPC4AP, TSPAN4, TSPYL1, TST, TTLL11, TUBA4A, TUBB2B, TUBG1, TUSC3, TXLNG, UBE2B, UBE2E3, UBE3A, UBR7, UCP2, ULK1, UPP1, UROS, VAMP4, VEGFA, VPS26B, VWA5A, WDR6, XPNPEP1, XPO1, YBX3, YES1, YPEL5, YWHAH, ZBTB4, ZBTB41, ZFR, ZKSCAN1, ZMYND8, ZNF142, ZNF160, ZNF217, ZNF34, ZNF436, ZNF652, ZSWIM6

Column: NIHMS882515-supplement-Supp_Table_4.xlsx-GSEA_Genesets_Analyzed-MRPL12
Caption: to annotate differentially enriched biological pathways (Fig. 2b, c, Extended Data Fig. 4, and **Supplementary Table 4a–f**)
Genes (656): A2M, AASS, ABCA8, ABCB7, ABCC5, ABCD3, ABL1, ACADSB, ACSBG1, ACSF2, ACSL4, ACVR1B, ADARB1, ADCY9, ADORA2B, AGPAT2, AGPAT3, AHCY, AIF1L, ALDH3B1, ALDH4A1, ALG6, ALKBH1, ALKBH2, ANKRD10, AP1G2, AP3S2, APC, APEX2, API5, APLP2, APPBP2, APRT, ARAF, ARFGAP1, ARHGDIA, ARHGEF10, ARHGEF18, ASL, ASXL1, ATAD2, ATG101, ATG4B, ATG7, ATM, ATP2A1, ATP2A2, ATP5MC2, ATP6AP2, ATP6V1C1, ATP7B, ATRX, AUTS2, B3GALT6, B3GNT5, B4GALT4, B4GALT6, B9D1, BABAM2, BACE2, BAD, BAG1, BBLN, BCAT2, BCL10, BCL2, BCL6, BCOR, BEX3, BHLHE40, BIRC5, BMP6, BNIP3L, BRCA2, BUB3, C1QTNF3, C1orf54, C3orf62, CA11, CA2, CALD1, CAPRIN1, CAPZA1, CAPZA2, CARD10, CCDC90B, CD109, CD151, CD2AP, CD36, CD47, CD55, CD83, CD9, CDC25B, CDC42EP3, CDK5RAP3, CDK6, CDK7, CDKN1B, CDKN1C, CDKN2A, CDS1, CDS2, CEBPB, CEBPD, CEBPG, CELF2, CELSR3, CENPA, CENPH, CENPM, CENPU, CENPV, CEP350, CEP41, CHST2, CILK1, CLASP1, CLN3, CLN6, CLNS1A, CNIH2, CNOT4, COG2, COG7, COL16A1, COL18A1, COL6A2, COL9A1, COMMD4, COX15, CPD, CPE, CPEB2, CPT1C, CRB1, CSF1, CSNK1G1, CSNK2A2, CSRP1, CST3, CSTB, CTCF, CTSF, CTSH, CUL1, CUL7, CXCR4, CYB561, CYB5R1, CYCS, CYFIP2, CYTL1, DAGLA, DAP, DCTD, DCTN4, DCXR, DDIT3, DDR1, DDX19B, DDX47, DEK, DFFB, DHCR7, DHFR, DHX38, DKC1, DLGAP4, DMD, DNAJB5, DNAJB9, DOK5, DPH2, DPYSL2, DUSP1, DUSP22, DUSP23, DUSP9, DYRK2, E2F2, ECE2, EEF1A1, EFNA1, EFTUD2, EGFL7, EHD4, EIF3C, EIF3E, EIF3J, ELAC1, ELAVL4, ELOB, EMP1, ERMP1, ETF1, ETS2, ETV1, EXO1, EXT1, F3, F8A1, FADD, FANCG, FAR2, FBXO6, FBXW2, FEZ1, FGD6, FIS1, FKBP14, FLRT1, FOXD3, FOXO1, FOXP4, FSCN1, G6PD, GABARAP, GABARAPL1, GALNT2, GEM, GFUS, GINS1, GIPC1, GNAS, GNB1, GPRC5B, GPSM2, GPT2, GRAMD4, GRID2, GRIPAP1, GSAP, GSDME, GSE1, GSN, H4C1, H4C3, HDAC10, HDAC6, HELLS, HERPUD1, HES1, HIF1A, HIP1, HLA-F, HMGA1, HMGB1, HMGXB4, HMMR, HNRNPAB, HNRNPD, HOXD13, HP1BP3, HRAS, HSP90AB1, HSPD1, ICAM3, ID1, ID4, IFFO1, IFI16, IFT81, IGF2R, IGHMBP2, IL16, IL27RA, IL4R, IMPDH2, IRAK2, IRF7, IRGQ, ITGA5, ITPR2, ITPR3, ITPRID2, JOSD1, KAT6A, KCNK2, KCNQ5, KIF1B, KIF1C, KIF2C, KIFAP3, KIFC2, KIZ, KLC1, KMO, KMT2A, LARP1, LARP6, LEF1, LHPP, LHX6, LIMA1, LIN7C, LIPT1, LMNB2, LMO1, LMO4, LMTK1, LNPEP, LPIN1, LRFN4, LRPAP1, LRPPRC, LSM11, LSM2, LTBP4, LYPD1, LZTFL1, MAF1, MAFF, MANF, MAOA, MARF1, MCAM, MCCC2, MCM3, MCM6, MDFIC, MECOM, MECP2, MED20, MEST, MFAP3L, MGA, MICALL1, MID1, MIER1, MKI67, MLH1, MNAT1, MORC4, MOSPD1, MRFAP1L1, MRPL18, MRPS18B, MRPS2, MSH2, MSH5, MTA1, MTERF1, MX1, MYB, MYCBP, MYO10, MYOZ3, NAA16, NADK, NADK2, NBL1, NBN, NCAPG2, NCBP1, NCOA4, NDC80, NDUFB7, NEO1, NES, NF2, NFATC1, NFKBIZ, NFYB, NHERF1, NLN, NMT1, NR2F2, NSD1, NTS, NUAK1, NUCB1, NUDT4, NUP88, OCLN, ODF2, OGT, ORC1, ORMDL1, P2RX5, PABPC4, PAK1, PALM2AKAP2, PAM, PAPOLA, PARD6B, PARP4, PAWR, PAX8, PBX2, PC, PCM1, PDCD4, PDE4DIP, PDHX, PDLIM1, PEX13, PEX6, PGM1, PHF10, PHF14, PHLDA1, PICK1, PIF1, PIGG, PIGV, PIGY, PIK3CD, PIK3R1, PKD2, PKIA, PLAC1, PLEKHB1, PLEKHB2, PLK3, PLK4, PLOD2, PLSCR1, PLXNB3, PMAIP1, PMM1, PNP, POLE3, POLE4, POLR2G, POLR2H, POLR2L, POMGNT1, PPARD, PPCDC, PPIB, PPIC, PPIF, PPM1F, PPP1R15A, PPP1R16B, PPP2CA, PPP4R3B, PRKACA, PRKD1, PRKD3, PRKDC, PRRX1, PSMD12, PSPH, PTN, PTPA, PTPN4, PVR, PYCARD, PYM1, RAB3GAP2, RAB8B, RAD21, RAD51C, RALGDS, RALGPS2, RAN, RANBP2, RASD1, RASGRP1, RASSF5, RBAK, RBBP9, RBM10, RBM27, RBM39, RBMS1, RCAN1, RCC1, REEP5, REST, RFLNB, RHOA, RHOB, RIT1, RNF11, RNF115, RNF135, RNF40, RPL22, RPL23A, RPL28, RPL41, RPS27A, RRM1, RRP1, RSRC1, RUVBL1, RWDD1, SACK1D, SAMHD1, SAP18, SASH1, SAV1, SCARB1, SCG5, SCML1, SDHD, SEC11A, SEC62, SEC63, SELENOS, SEMA4A, SERINC5, SERPINA5, SESN2, SF3A2, SFPQ, SIM2, SIVA1, SKIC8, SKP1, SKP2, SLC16A3, SLC16A4, SLC19A1, SLC1A3, SLC25A15, SLC25A16, SLC26A2, SLC27A1, SLC29A3, SLC2A6, SLC31A2, SLC39A10, SLC3A2, SMARCE1, SMC1A, SMC3, SMG5, SMG7, SMTN, SMURF1, SNRK, SNRPC, SNRPD1, SNW1, SNX5, SOD1, SOX10, SOX2, SP2, SPARC, SPATA24, SPATS2L, SPNS1, SPON2, SPRY1, SPTBN2, SPTLC2, SRC, SRD5A1, SREBF1, SRGN, SRRM2, SRSF10, SRSF5, SSR2, ST3GAL2, ST3GAL5, STARD10, STEAP1, STMN1, STT3A, SYF2, SYNJ1, SYPL1, SYTL2, TAF4, TAF9, TAP1, TARBP1, TAX1BP3, TCEAL1, TCF7L1, TENM2, TENT4A, TENT5A, TESK1, TESK2, TEX261, TFDP1, TGFBR3, TICAM1, TIPARP, TMED3, TMEM50B, TMEM79, TMEM94, TNIP2, TNRC6B, TOMM34, TOP2A, TPM4, TPST1, TRABD, TRIM21, TRIM27, TRIP4, TSC22D3, TSEN54, TSPAN7, TSPO, TST, TTK, TUBA1B, TUBB4B, TUBB6, TUSC3, TXN, TXNIP, UBE2C, UBE2D1, UBE4A, UQCRC1, USP14, UTP23, VAPA, VAV2, VDAC1, VEGFB, WARS1, WASHC3, WDR4, WHR1, WIPF1, XBP1, XPOT, YES1, YKT6, YTHDC1, YWHAE, ZBED5, ZBTB17, ZC3H11A, ZC3H12C, ZC3H8, ZCCHC14, ZFAND6, ZFYVE16, ZGRF1, ZMYM4, ZNF267, ZNF281, ZNF32, ZNF34, ZNF416, ZNF428, ZNF468, ZNF512, ZNF532, ZNF571, ZWILCH, ZXDC

Column: NIHMS882515-supplement-Supp_Table_4.xlsx-GSEA_Genesets_Analyzed-NDUFAB1
Caption: to annotate differentially enriched biological pathways (Fig. 2b, c, Extended Data Fig. 4, and **Supplementary Table 4a–f**)
Genes (651): AASS, ABCB10, ABCB8, ABHD12, ABL1, ABRACL, ACO2, ACVR1B, ACYP1, ADCY8, ADGRB2, ADM, ADRB2, ADRM1, ADSL, AFAP1, AGER, AGO4, AGPAT2, AHCYL1, AKT3, AKTIP, ALAS1, ALDH4A1, ALKBH8, ALS2, ALX3, AMD1, ANKH, ANKLE2, ANKRD23, ANP32B, AOPEP, APAF1, API5, APOBEC3F, APOD, APOL6, APOLD1, APOM, ARF3, ARFIP2, ARHGEF3, ARHGEF9, ARID1A, ARLN, ARPC2, ASPM, ASRGL1, ATF7, ATG4D, ATP1B1, ATP2A2, ATP2C1, ATP5F1A, ATP5F1D, ATP5F1E, ATXN1, AURKA, AZIN1, B4GALT5, BARD1, BATF3, BBOF1, BBOX1, BCAT1, BCL10, BCL11A, BCL2L11, BCL6, BIN1, BIRC3, BLVRB, BMPR1A, BRCA1, BRCA2, BRD3OS, BRD8, BUB1, C1D, C1GALT1C1, C1QBP, C1QTNF6, C3orf52, CAD, CAMSAP2, CAPRIN1, CASP2, CBX2, CBX3, CBX6, CCDC88A, CCNO, CCS, CCT3, CCT5, CD36, CD63, CD72, CDC40, CDC42, CDCA8, CDH19, CDH2, CDK14, CDK7, CDKN2B, CEBPG, CECR2, CENPF, CENPT, CEP19, CEP295, CEP55, CEP63, CFDP1, CFL2, CGN, CHD1, CHRDL1, CIAO3, CKAP2, CKAP5, CKB, CKMT2, CLK4, CLSPN, CNNM3, CNOT7, CNOT9, COL4A5, COL8A2, COL9A2, COQ9, CPNE3, CPSF7, CREBBP, CRK, CSNK2A1, CSNK2B, CTHRC1, CTNNAL1, CTSB, CXCR4, CYB5A, CYB5R2, CYP26B1, D2HGDH, DBP, DCUN1D3, DDX39B, DECR1, DGKE, DGKG, DGLUCY, DIAPH1, DKK3, DNAJC7, DOK4, DOT1L, DPH3, DPH6, DPYSL3, DTNB, DYM, E2F6, EBAG9, EDA, EFHD1, EFHD2, EGR1, EHD4, EIF2B1, EIF2B4, EIF3M, EIF5, EIF5A, ELOVL5, ENAH, ENO1, ENTPD4, EP400, EPB41L2, EPHA2, EPHB3, EPHX1, ERO1A, ESS2, ETNK1, ETS1, EVPL, EXOSC8, EZH2, EZR, F3, FAF1, FAM168B, FAM171A1, FAM193A, FAM199X, FASN, FBP1, FBXW10B, FBXW11, FEN1, FES, FGD4, FHIT, FHL1, FIGN, FKBP11, FN3K, FN3KRP, FNDC4, FOS, FOSL1, FOXD1, GABRB3, GBA1, GBE1, GJA1, GNE, GNG12, GOLPH3L, GOLT1B, GOT2, GPM6B, GPN1, GPR153, GPR173, GPX3, GRIA3, GRINA, GRK5, GRPEL1, GSK3B, GUSB, H2BC5, H3C10, HBS1L, HCFC1R1, HCLS1, HDAC5, HDHD5, HELLS, HELZ, HERPUD1, HEY1, HIRA, HIRIP3, HLA-DPA1, HMGB2, HMGCR, HMOX1, HNRNPA2B1, HNRNPD, HOXD1, HPRT1, HR, HSPA1L, HSPA4, HSPH1, HYOU1, ICAM3, ID1, ID3, IFI16, IFI44, IFT80, IGF2R, IGFBP4, IGFBP7, IKBKB, IL11RA, IL1RAP, ILF3, INTS12, IRF2, IRX5, ITGA2, ITGA5, ITGB3, IVNS1ABP, JUNB, KAZALD1, KDELR1, KIAA0040, KIF18B, KIF4A, KIFAP3, KIFBP, KIN, KLF3, KLHDC2, KLHL2, KLHL23, KNTC1, KRR1, LARP6, LDLR, LGALSL, LIMK1, LMO1, LNX2, LRP12, LRRC42, LRRFIP1, LRRN3, LSM5, LSS, LTA4H, LUM, LUZP1, MAGEH1, MAGOHB, MAMDC2, MAML3, MANSC1, MAOA, MAP3K5, MAP4K1, MATR3, MCM7, MDFIC, MED12, MEN1, MGST3, MICAL2, MIDN, MIPEP, MIS18BP1, MLF1, MLLT3, MPHOSPH9, MRPL19, MRPL35, MRPL57, MRPS12, MRPS22, MRPS31, MRS2, MSH6, MSMO1, MT1F, MTM1, MTMR1, MXD3, MYH10, MYL12A, MYO18A, MYO1C, MYO1E, MYRF, NAB2, NASP, NBN, NCAPG, NCOA1, NCSTN, NDEL1, NDUFA9, NDUFS6, NEDD4, NEU1, NHERF1, NKX2-2, NMB, NR0B1, NR2F1, NR4A1, NRG2, NRIP1, NSD3, NUP107, NUP58, NUP98, NUPR1, NUSAP1, NXT1, OFD1, OGA, OLA1, OPTN, ORC2, OTULINL, P4HA2, PAK1, PAPOLA, PARP1, PATZ1, PC, PCYT1B, PDE9A, PDGFA, PDLIM2, PDLIM5, PDZRN4, PEA15, PERP, PEX1, PEX12, PEX16, PEX6, PGAP6, PGRMC1, PHF19, PHLDA1, PIERCE1, PIGH, PIP4P1, PKDCC, PLAT, PLBD1, PLEKHA2, PLEKHF1, PLIN3, PLK1, PLK3, PLPP1, PLPP3, PMS2, POLE, POLE2, POLE3, POLR2I, POLR3F, POLR3K, POPDC1, PPP1R16B, PPP2CB, PPP3CC, PPT1, PQBP1, PRDX1, PRDX2, PRICKLE1, PRKACB, PRKAR1A, PRKCE, PRMT2, PRPF6, PRPS2, PSEN2, PSENEN, PSMB3, PSMB5, PSME1, PTP4A3, PTPRD, PTPRS, PTTG1, PYCR1, RAB2A, RAB3GAP1, RAB6A, RAB7A, RABEP1, RAD23B, RAI14, RAMP2, RANBP2, RANGAP1, RAP1A, RAP2A, RASL10B, RAVER2, RBL1, RBM19, RBM33, REEP1, RENBP, REV1, RFC3, RFESD, RHBDF1, RHD, RIMKLB, RING1, RIOK3, RIPK4, RMDN1, RMND5B, RNF11, RNF123, ROBO3, RPL15, RPL24, RPL29, RPS19, RPS27, RPS6KA1, RPS6KA3, RPS9, RRAGA, RSAD1, RSRC2, RSU1, RUNX2, S100A13, SACK1H, SCD, SCG5, SCP2, SDHC, SEC31B, SEC62, SEH1L, SELENOM, SELENOP, SERPINB6, SF3A1, SF3A3, SFXN1, SGCD, SGK1, SGMS1, SH3KBP1, SHC2, SKA2, SKP1, SLC12A9, SLC15A4, SLC25A5, SLC26A2, SLC26A4, SLC30A5, SLC31A2, SLC35F6, SLC38A7, SLC47A1, SLC52A2, SLC5A3, SLC9A1, SLC9A7, SLIT1, SMARCA5, SMARCB1, SMARCD3, SMARCE1, SMC2, SMC3, SMC4, SMCO4, SMCR8, SMG1, SNAP23, SNX12, SOCS2, SOS1, SP1, SPON1, SQLE, SRCAP, SRGN, SRP14, SRPK3, SRPX, SRSF6, SSR2, SSX1, ST3GAL3, ST3GAL6, STARD10, STARD3, STK38L, STMN1, STT3A, STX12, SUGCT, SYN3, TAB2, TAF1D, TAF4B, TAF5, TAP1, TAPBP, TARDBP, TAX1BP1, TBP, TCEA2, TCN1, TCP1, TENT4A, TET1, TEX2, TFDP1, TGFB2, THBS1, THUMPD2, TIGAR, TLN1, TM4SF1, TMED2, TMEM106B, TMEM168, TNFRSF10B, TNFSF10, TNPO1, TOLLIP, TOPBP1, TOR3A, TPD52L1, TPX2, TRA2A, TSLIG3B, TSPAN3, TUBA1A, TUBB6, TUFT1, TWF2, TXN, TXNIP, TXNRD1, UBE2D2, UBE2L3, UBR3, UHRF1, ULK2, UNC119B, UPF1, USB1, VAC14, VAMP8, VCL, VHL, VPS13A, VPS4B, WBP11, WDR46, WIPI2, WRN, WWC1, XBP1, YPEL1, YPEL5, YWHAE, ZBTB38, ZBTB40, ZC3H7A, ZC3HAV1L, ZNF185, ZNF318, ZNF397, ZNF574, ZNF589, ZNF593, ZNF623, ZNF641, ZNF740, ZNF91, ZYX

Column: NIHMS882515-supplement-Supp_Table_4.xlsx-GSEA_Genesets_Analyzed-MRPL36
Caption: to annotate differentially enriched biological pathways (Fig. 2b, c, Extended Data Fig. 4, and **Supplementary Table 4a–f**)
Genes (639): AASS, ABCB7, ABCC5, ACAA2, ACADM, ACAT1, ACD, ACER2, ADAMTS1, ADD3, ADGRG6, ADH5, ADSL, AFG2A, AGFG1, AGRN, AGTPBP1, AKIP1, ALAS1, ALDH18A1, ANG, ANGPTL2, ANGPTL4, ANKMY2, ANKRD27, ANP32B, ANXA11, AP3B1, AP3D1, AP5Z1, APLP2, APP, ARFRP1, ARHGDIA, ARID1A, ARL16, ARL3, ARRB1, ARRDC1, ASF1A, ASS1, ATAT1, ATF5, ATF6, ATG10, ATG4C, ATG9A, ATP11B, ATP1A1, ATP1B1, ATP1B3, ATP2A3, ATP5MC2, ATP6AP1, ATP6V0A1, ATP6V0C, ATP7A, ATP7B, ATP8B1, ATXN1, AURKB, AVPI1, BAIAP2, BANF1, BCAR3, BCAS2, BCAT1, BCL10, BCL11A, BCL2L11, BCL6, BIRC5, BMP2K, BRIP1, BST2, BTN3A2, BUB1B, BUB3, BYSL, CAPS, CASP4, CASP8, CBS, CBX1, CCDC102A, CCDC47, CCDC97, CCNB2, CCNE1, CCNF, CCNG2, CCT2, CDC14B, CDC20, CDC25B, CDC42, CDC42EP1, CDC45, CDCA2, CDK13, CDK4, CDK5, CDKAL1, CDKN1C, CDKN2A, CEBPB, CEBPD, CENPQ, CENPV, CEP162, CEP57, CEP97, CGRRF1, CHD4, CHRNB1, CKAP2, CLEC2D, CLMB, CMBL, CMC4, COL4A5, COX5B, COX6C, CRABP1, CTH, CTNS, CTSD, CX3CL1, CYB561A3, CYBRD1, CYC1, DAAM1, DCK, DCTD, DCTN1, DDI2, DDIT3, DDIT4, DDR2, DDX24, DDX39A, DDX50, DEK, DFFA, DISP3, DKK3, DLX1, DLX6, DNAJB6, DNAJC6, DNAJC7, DNASE2, DNM2, DPYSL2, DR1, DRAM1, DUSP1, DUSP2, DYRK3, EAF2, EBP, ECT2, EFNA1, EGR2, EIF2B3, EIF4EBP2, EIF5, EIF5A2, ELOA, EMC6, EMP1, EMP2, ENO2, ENPP2, ENSA, EPB41L2, EPB41L4B, EPHA2, EPS15, ERC1, ERCC6, ESPL1, EXD2, EXOC5, EXPH5, FADD, FADS2, FAM110B, FAM168A, FAN1, FASTKD1, FASTKD4, FBLN1, FBLN7, FBXO32, FBXO42, FBXO5, FERMT2, FGF7, FGFR1OP2, FHL1, FPGS, FRAT2, FSCN1, FYB1, FYN, FYRD1, G3BP1, GADD45G, GALNT11, GALNT18, GAS1, GCDH, GCHFR, GFER, GGA1, GLRX3, GLS, GLYR1, GMPR, GNB2, GOLGA8A, GPT2, GRAMD2B, GRWD1, GSTM1, H3-3B, HAX1, HCFC1, HELLS, HELZ, HES6, HINFP, HINT1, HIPK2, HK2, HLA-E, HMBS, HMGA1, HMGN4, HMOX2, HNRNPU, HOMER3, HRAS, HSP90AA1, HSPA4, HSPA4L, HSPA6, IDH1, IDH3G, IDI1, IER2, IER3IP1, IFFO2, IFI30, IGF2R, IL13RA1, INHA, INO80B, INPP4B, INPP5K, INSIG1, INTS10, IQGAP1, IRF7, IRS1, IRS2, ITGA2, ITGA6, ITSN1, JAG2, JDP2, KCNIP2, KCNJ10, KCNJ14, KCTD17, KDELR2, KDM2B, KDM7A, KHDC4, KIAA0319L, KIF23, KIF2A, KIT, KLHL18, KPNA2, LACTB, LAMTOR5, LAPTM5, LARP1, LAYN, LBR, LDAH, LGALS8, LIF, LIPT1, LMAN2L, LMF2, LMNA, LOXL2, LPAR4, LPXN, LRPPRC, LSM12, LUM, MAGEF1, MAN1C1, MAP3K14, MAP3K4, MAP6, MAPK12, MCF2L, MCL1, MCM4, MDC1, MDH1B, MDK, MDM2, MDM4, MED15, MEIS2, MELK, METTL9, MGP, MGST1, MIER1, MKLN1, MMP14, MOB3A, MOCS2, MOK, MPHOSPH9, MPRIP, MRPL12, MRPL23, MRTO4, MT1A, MT1M, MXD4, MYL6, MYO1E, MYO6, NAA16, NAB2, NACAD, NADK, NAPEPLD, NAV2, NBL1, NCAM2, NCBP2, NCKAP1, NDE1, NDUFB8, NDUFV1, NEIL2, NEK2, NEMP1, NENF, NET1, NF1, NFYC, NID2, NKX6-1, NME4, NOL6, NOP16, NOP2, NR4A3, NRIP1, NTS, NUDT2, NUDT3, NUFIP1, NUPR1, NXN, OLIG2, OR51B4, ORC4, OTULINL, OXCT1, PA2G4, PABPN1, PACSIN3, PAFAH1B3, PAM, PARP2, PARP4, PCDH17, PCDHGC5, PCGF5, PCGF6, PCMT1, PCNX1, PCOLCE2, PDCD6, PDGFRA, PDIA2, PDK4, PDLIM4, PDLIM5, PDSS1, PDZD11, PDZRN4, PEX3, PFKFB4, PGAP1, PGAP3, PGM1, PICK1, PIF1, PIGB, PIGS, PIM1, PINK1, PITRM1, PLCE1, PLK2, PLOD2, PLTP, PLXND1, PM20D2, PMP22, PMS1, PNMA1, POFUT2, POLB, POLD2, POLE3, POLE4, POLR1B, POM121, POP1, POR, PPARD, PPIG, PPIL1, PPM1B, PPP1R1C, PPP1R7, PPP2R5E, PPP3CA, PPP3R1, PPT1, PRC1, PRDX1, PRDX5, PRIM1, PRKACB, PRKAR1A, PRKCA, PROS1, PSMB5, PSMC2, PSMD14, PSMD3, PSME3, PTK2B, PTN, PWP1, PYCARD, PYGB, QKI, QPRT, QSER1, RAB11FIP4, RAB26, RAB6A, RAB8A, RAD51D, RARB, RARRES1, RB1, RBBP6, RBM39, RBMS3, REEP1, RELA, RFC4, RGS5, RHOF, RICTOR, RIMS3, RNASEH2A, RNASEL, ROBO1, RPL26, RPL28, RPL3, RPL35, RPL36, RPL38, RPL4, RPN1, RPS20, RPS25, SBNO2, SCAF11, SCAMP3, SCIN, SCN9A, SDC1, SEL1L3, SELENOM, SERBP1, SERP2, SERPINA3, SERPINB8, SERPINE2, SERPINH1, SFSWAP, SFXN1, SGK1, SH3GLB2, SIAH1, SIPA1L1, SIRT2, SKA3, SLBP, SLC1A3, SLC25A16, SLC25A36, SLC27A4, SLC30A5, SLC35D1, SLC39A14, SMARCD1, SMARCD3, SMC1A, SMC6, SMG7, SMOC1, SNAP23, SNAPC1, SND1, SNRPD1, SNRPD2, SNU13, SOCS6, SP100, SP140L, SPATA20, SPNS2, SPRY4, SPTLC2, SRI, SRSF4, SS18, STAM2, STEAP1, STRBP, STS, STX3, SUCO, SUMO3, SUV39H1, SYMPK, TACC3, TAF4, TAF5, TBCB, TBL1XR1, TBX2, TCF7L1, TECR, TFAP2A, THRA, TIAL1, TIMM17A, TIMM17B, TIMP3, TIPIN, TM4SF1, TM9SF4, TMED5, TMEM141, TMEM167A, TMEM245, TMEM47, TMEM80, TMPO, TNFAIP3, TNFRSF12A, TNFSF10, TNFSF9, TOMM20, TOPBP1, TPD52L1, TPST2, TPX2, TRA2B, TRAPPC6A, TRIM24, TRMT1, TRPC4AP, TSC1, TSLIG3A, TST, TUBB, TUBB2B, TUBG2, TUBGCP2, TUSC3, TXNIP, UBE2D1, UBE2D3, UBE2I, UBE2O, UBE2S, UFD1, UGCG, ULK1, UPF1, UQCRC1, USPL1, VAMP4, VARS1, VCL, VEZF1, VIM, VPS35, VPS72, VTI1B, WIPI1, YBX3, YRDC, YWHAQ, ZDHHC5, ZNF134, ZNF219, ZNF318, ZNF395, ZNF614, ZNF618, ZNF692, ZNF703, ZNF8, ZNRF3, ZSCAN26

Column: NIHMS882515-supplement-Supp_Table_4.xlsx-GSEA_Genesets_Analyzed-MRPS18B
Caption: to annotate differentially enriched biological pathways (Fig. 2b, c, Extended Data Fig. 4, and **Supplementary Table 4a–f**)
Genes (636): ABCA8, ABCB7, ABCC1, ABL2, ACVR1B, ADAMTS9, ADAP1, ADD3, AGAP1, AGPAT4, AIF1L, AKAP1, AKAP12, AKAP9, ALAS1, ALDH5A1, ALDH8A1, ALG1, ANGPTL4, ANKRD28, ANKS1A, ANP32B, AP2M1, APOLD1, APOM, APP, ARF3, ARF6, ARHGAP5, ARHGEF2, ARHGEF3, ARHGEF6, ARID5B, ARL4A, ARNT2, ART3, ASAH1, ASAP1, ASPM, ASS1, ATF6, ATG4B, ATG7, ATIC, ATP1B1, ATP2B4, ATP5MJ, ATP5MK, ATP6AP1, ATP8B1, ATXN1, ATXN2, ATXN3, AUTS2, B3GAT1, B4GALT4, B4GALT7, BARD1, BBX, BCAS4, BCL10, BCL11A, BCL2L13, BIN1, BIRC5, BLOC1S5, BMP8A, BMPR1A, BRAP, BSG, BUB3, CA14, CAPN3, CAPN5, CAPRIN1, CAPZB, CARD8, CASP8, CBL, CBR1, CCN2, CCNB2, CCNG1, CCT5, CD151, CDC42EP2, CDH3, CDK1, CDK5, CDKN1A, CDKN2A, CDKN2C, CEBPG, CENPE, CENPN, CENPU, CHD3, CHKA, CHMP2A, CHST2, CLASP1, CLCN3, CLDND1, CLEC4F, CLOCK, CNN2, CNOT7, COPA, COPS2, CREBZF, CRKL, CSGALNACT1, CSRP2, CSTF2, CTPS2, CTSL, CTTN, CUL7, CYB5R1, CYP1B1, CYP2J2, DAPK3, DCTN2, DDIAS, DDX39B, DGAT1, DGKD, DGKH, DGLUCY, DHRS1, DIAPH1, DIAPH2, DLG3, DLG4, DLGAP5, DLX1, DLX5, DMXL2, DNAJA4, DNAJB6, DNAJC12, DNAJC2, DPYSL3, DRAM1, DSCAM, DUSP10, DUSP5, DYRK1A, DYRK1B, DYRK2, E2F1, EAF1, EDEM3, EDF1, EED, EEF1E1, EGLN1, EHMT2, EID1, EIF2B2, EIF2B4, EIF5A, ELL, ELOC, EMC10, EMC4, ENDOD1, ENDOG, ENOPH1, EPB41, EPHA2, ERBIN, ERN1, EVI5L, EYA3, EZH2, FAF1, FAM89A, FANCM, FARSA, FASN, FBN1, FBN2, FDFT1, FERMT1, FGFR1, FIGN, FKBP1A, FKBP4, FOS, FRMD6, FRY, FUCA2, GAB2, GABPB1, GADD45B, GADD45GIP1, GAL3ST4, GBE1, GCNT1, GGA2, GGH, GINS2, GLA, GLIPR2, GLRX, GM2A, GMNN, GNB2, GNB4, GNG4, GOT1, GPR37, GRPEL1, GSN, GSPT1, GSR, GSTM3, H2BC21, HBEGF, HDAC11, HDAC4, HDAC5, HDAC9, HEATR1, HERC4, HERPUD1, HES6, HIF1A, HIGD1A, HIKESHI, HIPK3, HMGB1, HMGB2, HMGCR, HMOX1, HNRNPUL1, HOMER1, HSP90AB1, HSPA5, HSPE1, HSPH1, HTRA1, IARS1, ID2, IDH1, IDH3A, IFT140, IFT20, IGFBP4, IL23A, IL6R, IMMT, IMPACT, INSR, IRS1, ITGA7, ITGB5, ITM2C, IVNS1ABP, JCAD, KATNB1, KCNIP1, KCNMB4, KCTD2, KDM5C, KHNYN, KIFC3, KLC1, KLHL20, KPNA6, KYAT1, LAMB1, LAMB2, LBR, LDHB, LGALS1, LGALS3, LMO1, LMO4, LRIF1, LRP1, LRP8, LRRC14, LRRC20, LTA4H, LUM, MAD2L1, MADD, MAGED2, MAP1B, MAP4K5, MAPK11, MAPKAPK2, MBD4, MBNL1, MBTD1, MBTPS1, MCAM, MCM10, MCM3AP, MCM7, MCOLN1, MDFIC, MDM2, MEIS2, MEN1, MFN2, MGST3, MICU1, MKI67, MLF2, MLLT11, MMP15, MNAT1, MOB3B, MOCOS, MPV17L, MRPL42, MRPS10, MRPS22, MRPS23, MSH2, MSH3, MSH6, MTHFD2, MYDGF, MYH10, MYL12A, MYO10, MZT2A, NAB1, NAMPT, NAP1L1, NARF, NAV2, NCOA6, NDEL1, NDUFA2, NDUFA8, NDUFAB1, NDUFS5, NEK7, NFKBIA, NIPA1, NME2, NME3, NOL6, NOP56, NPTN, NR2C1, NR3C1, NRAS, NRIP1, NRP2, NUDT2, NUDT3, NUMA1, NUP133, NUP153, NUSAP1, NUTF2, OGT, OPLAH, OPTN, OR51B2, ORC5, OXCT1, P2RX5, PARP1, PBXIP1, PCBP4, PCGF3, PCGF5, PCNX2, PCTP, PCYT1A, PDE4B, PDE7A, PDE7B, PDE9A, PEBP1, PEX12, PEX14, PEX7, PHF10, PHF19, PIAS3, PIGC, PIGL, PIH1D1, PIK3R1, PIM1, PKIA, PKP2, PLEK2, PLEKHA1, PLEKHA4, PLEKHG5, PLIN3, PLK1, PLK4, PLP1, PLXNB3, PNMA2, PNN, PNP, PNRC1, POGLUT2, POLE, POLE2, POM121, PPHLN1, PPP1R14A, PPP1R14B, PPP2R1A, PPP2R5B, PPRC1, PRDX2, PRDX4, PRKAR1B, PRKX, PRMT1, PRR16, PSAT1, PSMA5, PSMC5, PSMD13, PSMG4, PTP4A3, PTPRA, PTPRE, PTPRK, RAB33A, RAB3GAP1, RABEPK, RAD17, RAD21, RAE1, RANBP2, RAP2A, RAP2C, RARRES2, RASSF1, RB1, RBBP6, RBL1, RBM8A, RELA, RENBP, RFC2, RFWD3, RGL1, RHOA, RINL, RIT1, RNF113A, RNF130, RNF138, RNF145, RNF41, RNF7, RNMT, RPA3, RPAIN, RPL27, RPL29, RPL31, RPL4, RPN2, RPS15A, RPS27L, RPS6KA5, RRAS, RRM1, RRP12, RSL24D1, RTL8C, S100A4, SARAF, SAT1, SC5D, SCARB1, SCHIP1, SCIN, SCN9A, SCUBE1, SDC2, SDCCAG8, SEC13, SELENOS, SEMA5A, SEMA7A, SERINC2, SERPINE2, SETD1B, SETX, SF3B5, SFRP1, SFXN2, SH3BGRL3, SHMT2, SHROOM2, SIAH2, SIGMAR1, SIRT2, SKA3, SKP2, SLC1A4, SLC22A23, SLC22A5, SLC23A2, SLC25A15, SLC25A28, SLC25A4, SLC25A5, SLC2A1, SLC2A3, SLC30A1, SLC38A1, SLC6A6, SMARCA5, SMARCD1, SMARCD3, SMC6, SMG1, SMG6, SMNDC1, SNAP23, SNTB2, SOAT1, SOCS2, SOD1, SOD2, SOX6, SP4, SPC25, SPIDR, SPRYD3, SQLE, SQSTM1, SRSF2, SRSF7, SSR1, STAM, STAT1, STEAP3, STIM2, STK17B, STK4, STOML2, STX4, STX5, SUPV3L1, SUZ12, SYNJ1, SYNM, SYNPO, SYTL2, TAF1, TAF6, TAF9, TBP, TCF20, TGFB3, TGFBR3, THG1L, THRB, TIGAR, TIGD1, TIPE1, TLR3, TMC6, TMEM126B, TMEM176B, TMEM209, TMEM64, TMEM8B, TMEM9B, TNFRSF14, TNRC6C, TOP1, TOP3B, TOPORS, TP53, TP53INP2, TPI1, TRADD, TRAF1, TRERF1, TRIM33, TRIP10, TRIP4, TSEN34, TSPO, TSR1, TUBB6, TUBGCP5, TUFM, TXNDC15, U2AF2, UBA52, UBE2E1, UBE2N, UBXN4, UCKL1, UFSP2, UGT8, UNC13B, USP31, USP36, VDAC1, VEGFB, VPS41, VPS53, WARS1, WDR1, WDR7, WIZ, WWTR1, XRCC1, XRN1, ZBTB1, ZBTB11, ZBTB20, ZFAND5, ZFYVE9, ZNF117, ZNF227, ZNF24, ZNF273, ZNF280D, ZNF292, ZNF33A, ZNF605, ZNF653
